Paper: PMC8284395
Gene lists read by software from the paper's tables and supplementary files (Rummagene). Names were converted to human gene symbols, whatever the organism studied; row order is not kept.

Column: Table_4.XLSX-Human_fetus_vs_mouse_E12_5-P0-Unnamed_0
Caption: DEGs while modeling differentiation from DNs to DPs using the integration method mentioned above (**Supplementary Table 4**)  Click here for additional data file
Genes (173): MAD2L1, RFC3, ARHGAP11A, HMMR, SMC4, TK1, KIF20B, BST2, TCF7, USP11, SPC24, CNN2, SOCS2, RAD51, TOP2A, TACC3, CDCA2, CDCA8, NCAPG, CLSPN, GPX1, KIF11, YWHAH, ANP32B, SMC2, WDR76, LIG1, RRM2, CDCA4, KNSTRN, TMPO, TPX2, JUN, PRSS57, SOX4, CENPE, STMN1, SIT1, KIF22, BIN1, CENPF, SMC3, DNMT1, SLA, ATAD5, NDC80, CKAP2, CKAP2L, CCNF, SHCBP1, SATB1, MCM7, DDX39A, IRAG2, TUBA1B, SERPINB1, UHRF1, USP1, DEPDC1, AURKB, NUCKS1, SPC25, PTMA, ESCO2, IFITM1, MXD3, UBE2C, CDC20, AURKA, RRM1, CDKN2D, IL7R, HIRIP3, GLIPR1, CCNB1, HELLS, CDC6, NFATC3, CDK1, CD7, CEP55, ARL6IP1, NCAPH, TSC22D1, HNRNPA2B1, TUBB1, NEIL3, SLBP, HNRNPAB, PLAC8, RAD21, DLGAP5, NCAPG2, RAD51AP1, NUF2, SRSF10, SERPINB11, LBR, CDCA5, DHFR, ASF1B, CCNA2, NASP, VAMP5, RPA3, RACGAP1, ZFP36L2, ORC6, PRC1, CD8A, HES1, TMSB10, PTCRA, TYMS, CD8B, LMNB1, ANP32E, KIF14, KIF20A, E2F2, CD53, LGALS1, MKI67, HMGB2, NCAPD2, SELL, CALM1, DUT, RSL1D1, DEK, BIRC5, MIS18BP1, BUB3, TFRC, IFT25, EPSTI1, GMNN, SUSD3, CLEC12A, CCND3, CENPK, NEK2, EZR, ASPM, MZB1, VAMP8, FTL, CD63, CDC45, RFC4, CENPA, NUSAP1, KIF15, DTX1, PLK1, PCNA, CCNB2, DPP4, CD37, KIF2C, CDCA3, DBF4, PIK3CD, SH2D1A, FBXO5, TCF19, SKA2, SMC1A, CDKN2C, EZH2, PBK, TUBB, BUB1

Column: Table_4.XLSX-Human_fetus_vs_mouse_E12_5-P0-gene
Caption: DEGs while modeling differentiation from DNs to DPs using the integration method mentioned above (**Supplementary Table 4**)  Click here for additional data file
Genes (167): MKI67, PCNA, HNRNPA2B1, PRC1, ARL6IP1, RFC4, CKAP2L, EPSTI1, HES1, MAD2L1, TACC3, RFC3, CD8A, TUBA1B, KIF11, CCNB2, SMC3, ATAD5, TCF7, E2F2, GLIPR1, CDC45, NASP, WDR76, CENPA, MXD3, CD8B, NCAPD2, BUB1, KIF22, PBK, ANP32B, TSC22D1, RACGAP1, CCNA2, ORC6, NCAPG2, SHCBP1, SMC2, DHFR, NDC80, IL7R, TMSB10, ZFP36L2, CNN2, KIF20B, DLGAP5, RAD51AP1, TK1, CDKN2C, HELLS, CDC20, VAMP8, TYMS, SH2D1A, MIS18BP1, RPA3, DEPDC1, CDCA8, DTX1, CENPF, SELL, USP1, SOCS2, BIRC5, CENPK, CDCA2, SRSF10, SATB1, CCND3, PLAC8, KIF15, YWHAH, TMPO, PTCRA, EZR, SOX4, BST2, VAMP5, KIF20A, IFITM1, HMMR, NFATC3, SPC24, ANP32E, DDX39A, RRM2, AURKA, NCAPH, SMC1A, SERPINB1, SKA2, DEK, NUF2, FBXO5, MCM7, BUB3, CDK1, KIF2C, STMN1, IRAG2, CENPE, ASPM, TOP2A, GMNN, ESCO2, LIG1, CKAP2, MZB1, PIK3CD, TUBB, DPP4, CCNB1, HNRNPAB, CDC6, NUCKS1, SUSD3, SIT1, NCAPG, LMNB1, PLK1, SPC25, SLA, JUN, RRM1, TPX2, CDCA5, KIF14, PTMA, RAD21, CD53, CLSPN, LBR, DNMT1, PRSS57, DUT, NEIL3, UHRF1, SMC4, EZH2, FTL, CDCA3, IFT25, CDCA4, CD63, CD37, CD7, HIRIP3, CALM1, LGALS1, TCF19, CCNF, CDKN2D, ARHGAP11A, HMGB2, ASF1B, UBE2C, GPX1, AURKB, NUSAP1, KNSTRN, CEP55, DBF4, BIN1, SLBP, RAD51, NEK2

Column: Table_4.XLSX-Human_fetus_vs_mouse_P6-Unnamed_0
Caption: DEGs while modeling differentiation from DNs to DPs using the integration method mentioned above (**Supplementary Table 4**)  Click here for additional data file
Genes (373): PAICS, BOLA3, RPL35, CCNB2, CCT3, RPS19, DPP4, MCM3, CCNA2, NDC80, CDK4, CAMK4, CDCA3, NHP2, RMI2, MCM2, CCNE2, FTL, CD52, BAZ2A, COMMD7, BST2, BIRC5, HNRNPR, B2M, TACC3, NUCLEOLIN, PGP, NME1, CKAP2L, SRSF10, RBBP7, SMC1A, SLA, RPA3, NCAPD3, POLD3, EZH2, KIF11, RORC, DBF4, TCF19, POLE3, PRMT1, TEX30, FH, SIT1, CDK12, ZFP36L2, USP11, CDC45, PSMD14, CENPH, PLAC8, RNPS1, PRIM1, PTMA, NUDT21, SATB1, MTF2, RPS18, VAMP8, NUDC, SRSF2, RRM1, POLD2, SMS, LGALS1, STOML2, ATAD5, CDKN2D, SNRPD1, LSM3, SUMO3, TUBA1B, UHRF1, MSH2, NCAPG2, NCAPG, TCP1, YBX1, MTHFD1, COXFA4, SMC2, FBL, UBE2T, NAA50, PARP1, YBX3, DTYMK, MCM6, CCT5, RRM2, UBE2C, LCK, RPL10A, SUPT16H, ARHGAP11A, PRPF19, PDIA6, TK1, TMSB10, SNRPD3, CENPM, PPM1G, MIS18BP1, PRDX1, DONSON, DCTPP1, CD3D, ASF1B, PBK, AK2, LBR, EIF4A3, SKP2, KIF2C, DAZAP1, MYC, RPS6, PA2G4, ACTL6A, CYCS, MRPL12, RFC4, DDX39A, MRPL18, UQCC2, CENPE, MCM4, RPA2, GMPS, PKM, HPRT1, HNRNPA2B1, RANBP1, UBB, VRK1, NAP1L1, PTPRC, NAA10, MZB1, DGKA, EDEM1, IMPDH2, TIMELESS, DBI, HMGN5, NPM1, RFC2, PIM1, NCAPH2, AURKA, TMPO, TUBB, NKG7, KIF15, MTHFD2, TYMS, HELLS, TPI1, EEF1B2, SMC3, LIMD2, CCDC34, YWHAH, NOP56, RAG2, GART, MARCKSL1, KIF23, TUBB4B, RPS21, DCK, CALM2, RPS2, UQCRQ, RAD21, KIF22, C12orf75, RSL1D1, HIRIP3, RPS5, DTL, TPX2, SAE1, CHAF1A, FAM111A, DNAJC9, GAPDH, HMMR, COPS3, EXOSC8, MCM7, NUSAP1, ARPP21, CDC6, MCM5, RAN, RPS26, LAT, NSMCE4A, CMC2, ANP32A, RFC3, COX5A, SRSF7, WDR76, CCT7, MCM10, PPA1, CDCA2, KIF20B, CD8B2, SNRPB, PSME2, SH2D1A, NFATC3, DUT, PRSS57, COX8A, MSI2, CACYBP, CDK6, HES1, BUB3, SIVA1, SPC25, LSM5, TSC22D1, MRPL20, TUBG1, FABP5, PCNA, LMNB1, NUCKS1, HSPA9, RPA1, CCND3, CHCHD3, RPS9, LSM7, KPNA2, APEX1, HMGA1, SRM, SHCBP1, BUB1, HAUS1, LDHA, HMGB3, RAD51, CLSPN, HNRNPA1, SNRPF, ITGA2B, ORC6, ERH, HNRNPU, MKI67, RFC5, NRROS, KIF20A, IL7R, CENPF, RMND5A, WDR18, SLBP, NELFE, SPC24, RACGAP1, SELL, AURKB, SERBP1, PIK3IP1, RPL18A, ALDOA, CD8B, NASP, MIF, PRC1, CCR9, C1QBP, LIG1, MAD2L1, HSPE1, USP1, SNRPA1, HMGB2, RHEB, BAZ1B, RPS14, CCT2, SNRNP25, SON, FEN1, STMN1, SMARCC1, SRSF3, TRAT1, SNRNP40, FBXO5, RAD51AP1, ANP32E, CD2, GOT2, DKC1, DHFR, HSP90AB1, CCNB1, MRPL51, CKS1B, ESCO2, HNRNPAB, FKBP3, HSPA8, CDK2, TCF7, HSP90AA1, ADK, TUBB1, CD4, CDCA5, DEK, NUP62, KDM5B, GADD45GIP1, SOX4, SKAP1, JAK1, RPL8, ATIC, HAT1, TOP2A, TRAF3IP3, UBA2, SSRP1, CENPW, HINT1, RPL3, CBX5, POLR2E, MXD3, CDCA8, GSTP1, EIF3B, NUF2, CDT1, CDK1, CENPK, SMC4, CDC20, HNRNPD, PLK1, CCT6A, PSME1, LSM4, ANP32B, PHGDH, GMNN, CDCA4, PSAT1, CCNF, DNMT1, CD8A, NCAPH, CCND2, BIN1, TMEM97, YPEL3, BANF1, GPX1, GINS2

Column: Table_4.XLSX-Human_fetus_vs_mouse_P6-gene
Caption: DEGs while modeling differentiation from DNs to DPs using the integration method mentioned above (**Supplementary Table 4**)  Click here for additional data file
Genes (379): C1QBP, CYCS, YBX3, LSM4, DUT, CKAP2L, CKS1B, KPNA2, DNAJC9, DGKA, RPS9, TUBA1B, CCNF, KIF20A, RAG1, CKS2, SUMO3, C12orf75, PTMA, ANP32B, CD3D, CD8B, PRSS57, GSTP1, RAD51AP1, FBL, TEX30, UBB, ENO1, RPL8, HPRT1, CCT7, SNRPD1, LBR, LIG1, CDCA5, HES1, MZB1, AURKA, MCM4, NME1, PIK3IP1, BANF1, CDCA2, S100A11, MCM2, NUCKS1, PIM1, PRC1, HNRNPAB, MCM3, TMPO, AURKB, CENPH, CACYBP, RHEB, STMN1, MYC, SKAP1, RACGAP1, CDCA8, PRMT1, HNRNPA2B1, TCP1, FH, MXD3, CENPF, CCT6A, CDK1, CAMK4, MIS18BP1, KLF13, ARHGAP11A, UHRF1, NCAPD3, CD4, RPS6, USP1, PSAT1, EZH2, SAE1, SON, MTHFD2, SRSF7, MRPL51, UBE2T, GMNN, CCND3, COMMD7, SSRP1, KIF15, MSI2, FKBP3, SNRPB, MRPL20, HSPA9, SLBP, PARP1, CDC20, GART, LSM5, ATIC, SIT1, NCAPG, MCM10, CDT1, TCF19, PDIA6, TPI1, NRROS, UQCRQ, HINT1, B2M, NFATC3, RNPS1, NAA10, PAICS, TRAF3IP3, GPX1, SNRNP25, ORC6, BIRC5, FEN1, MCM7, BOLA3, FABP5, EXOSC8, TUBB, RPL35, PPA1, RANBP1, NUF2, TYMS, BAZ2A, MCM6, NUDC, NSMCE4A, DBF4, CENPW, MCM5, WDR18, YWHAH, SPC24, CALM2, LCK, MTHFD1, CRIP1, RPL18A, PRIM1, DHFR, NCAPG2, ARPP21, KIF2C, COXFA4, RRM1, COX8A, LAT, NCAPH, CCDC34, SMC3, SERBP1, POLD2, SRSF10, CDC45, NHP2, COPS3, CHAF1A, CCR9, ANP32E, TOP2A, RPS19, NAP1L1, PHGDH, RAG2, NUP62, RPS14, RAD51, CMC2, RPA2, SMC1A, PSMD14, HMGB2, POLE3, VRK1, SNRPA1, BIN1, DONSON, DTL, ESCO2, DCK, TK1, KIF23, CENPM, EDEM1, GOT2, SRSF3, PPM1G, SRM, CD247, BAZ1B, NPM1, CCT3, SATB1, EIF3B, PNRC1, RPA1, IMPDH2, HNRNPR, HAUS1, HSPE1, NOP56, EEF1B2, CBX5, GADD45GIP1, CDC6, COX5A, DBI, BUB3, CCND2, RRM2, RFC4, HNRNPA1, XBP1, MKI67, KIF22, RPS2, PRPF19, SLA, CCT5, ADK, VAMP8, ALDOA, LAPTM5, APEX1, PKM, ASF1B, NDC80, FAM111A, SNRPD3, GINS2, CDCA3, NAA50, BUB1, RMND5A, CDCA4, RPL3, YBX1, TUBG1, NELFE, BST2, LIMD2, JAK1, SMS, PGP, SHCBP1, RAN, ACTL6A, TUBB4B, GMPS, UBE2C, AK2, CD8A, TMSB10, SNRPF, DKC1, CHCHD3, NCAPH2, MARCKSL1, DNMT1, HSPA8, SMC4, ERH, HSP90AB1, CD52, DEK, PBK, RFC3, HMGA1, HMGB3, SMC2, SUPT16H, HIRIP3, PLK1, CENPK, CCNE2, DDX39A, KIF11, PSME1, RPA3, WDR76, RORC, CDK4, HNRNPD, HSP90AA1, YPEL3, PLAC8, CDK6, RPS5, DTYMK, CENPE, NUSAP1, TRAT1, KIF20B, LGALS1, HELLS, NKG7, SRSF2, SMARCC1, NUCLEOLIN, MTF2, NUDT21, RFC2, EIF4A3, MSH2, FTL, UQCC2, PSME2, CCNB2, GMFG, PA2G4, SIVA1, ATAD5, CDKN2D, MRPL18, RBBP7, RPS18, RFC5, TMEM97, SNRNP40, PCNA, DAZAP1, HAT1, MIF, POLD3, HMMR, UBA2, CD3G, PTPRC, LSM7, POLR2E, SPC25, RAD21, TCF7, SH2D1A, MRPL12, PRDX1, SOX4, GAPDH, TACC3, STOML2, ZFP36L2, CCT2, FBXO5, CD2, NASP, ANP32A, CLSPN, TPX2, GPSM3, LDHA, RPL10A, RPS26, TIMELESS, DCTPP1, RMI2, LMNB1, MAD2L1, CCNB1, HMGN5, SELL, IL7R, TSC22D1, CCNA2, CDK2, DPP4, HNRNPU, KDM5B, LSM3, BTG2

Column: Table_3.XLSX-DEGs_of_fetal_ETPs-Unnamed_0; Table_3.XLSX-DEGs_of_fetal_ETPs-Gene
Caption: gene modules that were dynamically altered along with pseudotime were identified (Figure 4B and **Supplementary Table 3**)  Click here for additional data file
Genes (873): QPRT, ARHGAP22, RPS8, EGFL7, NPM3, MDK, KICS2, GNG11, PRDX4, CKLF, IMPDH2, CLNS1A, ELF1, PTPN2, SH3TC1, DPH2, HYAL2, GATD3, MRPL44, TALDO1, PGAM1, LYPLA1, HOXA9, ESCO2, NUCB1, RBM3, NINL, MCM7, TMEM106C, LSM3, ARL6IP5, SIT1, RPL13A, DDX54, TSPAN3, HSPA4, APOLD1, NDUFA10, LY6E, SMARCE1, APOBEC3G, TMEM101, HACD3, CDC34, ALDH18A1, SRI, DDX5, MARCKSL1, HK1, RPL32, HMGN5, GIMAP1, CCT7, BCAP31, PPP1R1C, RPS7, CAT, RAC1, WDR41, ZNF593, SLC25A6, PRSS57, BCAS4, STRAP, RBM38, CLEC11A, RAB8A, SNORC, RUNX3, KDM1A, HSH2D, PCBP1, ABCB10, ZNF423, CD3E, NUDT3, MATK, PET100, LGALS1, RPL23, POLR2J3, NDUFB1, UCP2, NSD2, CD53, FTH1, EEF1A1, CYSLTR1, LYL1, POLR2E, ABHD12B, MLLT11, MGST2, SV2C, COBLL1, ARPC1B, TYSND1, XBP1, CARS2, TIMCC, KCNK17, PRAM1, AGPAT2, SRPRB, TPT1, RPL22, GPT2, IGLL1, SEC11A, COPZ1, EEF2, STING1, CBX5, EIF2S2, ZMYND19, C12orf57, EPSTI1, RPL11, H4C3, YWHAQ, NSA2, SPINK2, RPL27, MRPL40, FXYD5, CD1A, RPL23A, CHRNA3, MCRIP2, PGK1, PSME2, UQCRC1, RASL12, SPIB, RTCB, AMT, GAPT, CTBP2, IPO4, CARD19, MLC1, SNRPF, RNPEP, PRC1, PSMA4, NAE1, CD1B, SYNE2, RPS24, NRBP1, HOXA10, EEF1B2, CARHSP1, NAP1L1, PSMD3, TRIM28, H1-2, AQP3, FIBP, RPL21, PXMP2, CIDEB, PPIB, VIPR2, G6PC3, CCT6A, TM9SF2, ENO1, HSPA9, ANXA4, FCER1G, ANTKMT, LAMP1, ADISSP, CHLSN, ACAA2, RAMP1, PRSS2, LAT2, KRT8, CPSF6, DENND6B, SOX4, UBE2L6, PITPNM2, CTSS, LDLRAD4, HSPD1, TNRC6C, RPL36AL, MARVELD1, ATP6V0B, SLC2A4RG, KCNK1, HDHD5, SLC35F2, DHRS7, RPL13, NUSAP1, NCOR2, DHFR, PMPCA, HADHB, PLOD3, S1PR3, RPL31, ZFP36L1, VCP, ANP32B, ARRB1, AIMP2, PSMB1, CD79B, DTX1, CD8A, H3-3B, SERPINB1, OSTC, RAB34, MRPL49, CMTM3, MBP, EVA1B, TMED2, TIMP1, FSCN1, USP5, SH3KBP1, SAMSN1, PYURF, NKG7, CD55, REPIN1, DNMT1, ETHE1, AP2M1, SACK1D, DUSP10, REEP5, PNMT, EIF4EBP1, CDT1, ACY3, NUTF2, TBCD, PRDX6, AAMP, SPINT2, KLF2, BTK, NPM1, RPL17, ZBTB16, LDHA, RPL28, CISD3, RPS13, IFITM3, SSR4, GLIPR1, PYGL, PLD4, CD74, PGD, CENPV, LITAF, SVOPL, USB1, SSR3, YWHAE, RPS6, POLR2C, PSMC1, ATAD2, APOL4, ATP5MK, FAM110A, FYB1, MCPH1, ATP5F1B, ITGB1BP1, TMED9, SPC25, MRPS26, ETFA, PSMB6, TASL, FHIT, C19orf53, EIF4G2, CNDP2, CKAP2L, TCP1, FES, HBA1, LUC7L3, MCUB, RPS21, CTU1, TSC22D1, KARS1, ACTG1, GIMAP7, GNA12, MRPS35, BCL7C, FAM47E, PRR13, NDUFS2, GPX4, ID3, FOS, DEK, PEBP1, NT5DC2, UHRF1, PDIA3, CCT5, CDK1, NDUFA3, CCL1, ERGIC1, MCCC2, SSR2, ATP5MG, ZDHHC24, PLPP5, HMGB1, LPCAT2, FCGR2A, BSG, MAGED1, NEIL2, ARHGEF10, COX7B, RPS3A, NDUFC2, MAP3K8, FBXO5, SPTSSA, TNFRSF1B, GATA3, EIF3B, M6PR, TFDP2, RAD51AP1, S1PR4, RPS19, BACE2, SPCS1, GDI2, DCK, SMIM24, PRMT1, ASL, ALDH1B1, ARF1, ATP5ME, RPL37, GPR160, MAPKAPK3, IFITM2, EVA1A, NIPSNAP1, CD1E, PECAM1, RPL41, SNRPE, FKBP11, SPNS3, SASH3, MTA3, PCBD1, NANS, TMEM147, MSMO1, TAGLN2, EI24, COMMD7, CYBA, ADGRE2, RRM2, SON, CTHRC1, TMSB4X, TUBB, PPA2, JCHAIN, MNS1, TIE1, HDAC2, RBPMS, RPS29, PEA15, SPG21, GGACT, MTFP1, ANAPC7, TCF7, HMGA1, FBXL15, BIN1, AKR1B1, SLC17A9, APEH, SYNGR1, CTSC, CYB5R3, UBE2N, ITM2A, RPL27A, CD3G, SLC1A5, DKC1, RPS16, VDAC1, TTF1, TCF15, GPANK1, LRRC47, RPLP1, DUT, PSMD2, SIGLEC12, TAPBP, ETS2, VAMP8, SNRPG, LGALS9, RPL36, CRIP1, IQGAP2, TMEM109, PLIN3, PDIA6, CD33, TTLL10, LAMTOR1, DDOST, PCGF5, RPS28, TSPAN7, PXYLP1, PCTP, NCBP2, APBA2, RPL36A, IMPDH1, RGS10, GNAI2, CUTA, XRCC5, ECH1, RGS9, CASP6, DOK4, RPS12, AK4, GOLM1, TPM4, TSPAN13, CD3D, ICAM3, RPL26, OS9, ICOS, EXD3, PAICS, EIF4H, TNFRSF4, MYO1F, CLDND1, MRPS30, ARPC2, MACROH2A2, ZFP36, ATP5F1C, EMP3, SERPINB6, SGO2, MPO, CALR, CFH, CCT3, FAU, PCBP3, RPS15A, BCL11B, PDLIM1, PTCRA, LST1, GLUL, SRP9, UGDH, HSPA6, RPL7, CCND2, BCAT1, HADHA, PRF1, UBE2E3, TST, FKBP7, COPE, RHOB, PDHB, JAM3, ERAL1, SMS, NDUFB3, TMEM216, ELOB, P4HB, IFITM1, FDFT1, PRKCSH, RPL37A, CD320, GCNT1, EFHD2, HSPA5, CDK4, RPS20, PPIF, LYST, ARPP21, LYN, NFKBIE, HINT1, RCBTB2, ALDH2, RPS23, GPX1, PSMA3, MPHOSPH9, NDUFA12, PKMYT1, SLC16A3, NIPSNAP2, RPL35A, FH, RPL38, AHCY, NACA, CAPG, LRRC41, RGCC, APP, CD34, ADAM19, EIF3M, MKI67, AAGAB, LETM1, CD99, MAPK12, ARPC4, RPL9, PSMA2, DHCR7, PYCARD, LRPAP1, PSME1, SURF4, CTSD, APOBEC3C, PTPMT1, FTL, GIMAP6, HNRNPK, LAPTM4B, PRKCH, EMILIN1, SRRM1, CKS2, STAG3, PSTPIP2, PFKL, NDUFA9, EWSR1, CSDE1, SYNGR2, MAL, LSP1, CLIC1, CIB2, TPI1, PLAC8, OAZ2, MEST, ELOVL4, RNF130, RPLP2, PARL, STMN1, SLA, CDC42, FADS1, SNAP23, IFI27L2, GPR146, RPS27, RHOBTB3, TOMM40, DRICH1, SMC3, STAT3, TNFRSF18, SRSF10, GHITM, TIMP3, ATP5F1A, GLRX2, MTCH2, TKT, TMA7, NUCB2, SCYL1, SH2D1A, CREG1, CD8B, SPRYD7, PPP2R1A, ARHGAP11B, MPST, PKN1, HSP90AB1, GRWD1, CHI3L2, GLB1, C1QTNF4, ISOC2, RPL8, ARF4, CAPNS1, P2RY2, RPS25, PPP1R14B, ISYNA1, IDI1, QSOX1, WDR83OS, CDKN2C, ADSL, POGZ, ETV5, MBOAT7, RBIS, NME1, CCT4, ADI1, RORC, B2M, H1-1, CUL1, SRSF6, MT2A, NFE2, PES1, SLC44A1, ERGIC3, RPL30, UBA52, ATXN10, RAB1A, RPL3, RPL10A, YWHAG, VPREB1, UQCRB, UFC1, SDF4, PRKAR1A, TOMM22, CXXC5, CD63, ATP5PB, APEX1, RPL6, ATP8B4, SMC4, EIF3D, SH3BP5, PDGFC, ANAPC13, SRSF9, ACOT9, STAT5A, ITM2C, CD7, HNRNPA1, CD52, C1QBP, SLC43A2, C21orf58, E2F2, MTF2, IRF1, ANAPC16, SLC35B2, RAB7A, HLA-C, HSBP1, DEFA6, UQCRFS1, LCP1, TAF7, WDR46, SNRPA, TASP1, RPS11, PARP1, CYRIA, PSMD1, TOMM34, GNG7, ENDOG, MGST3, H1-3, LAPTM4A, HDGF, SEC61A1, MAP1B, RPN2, PIK3AP1, LOXL3, H3-3A, CALHM6, CD2, RAG1, RPL39, CD164, NRROS, TOP2A, TSPAN15, SKP1, BST2, DOK1, PKM, B3GNT2, LPAR6, CD4, SSR1, CNN2, NIPSNAP3A, LDHB, TPM3, RPS26, UNG, SELL, DNMT3B, COTL1, CAMK1D, SMPD3, IFT57, SEC61B, EBPL, TYMS, HLA-A, GSN, HNRNPC, ASAH1, IGFBP7, ATP5MC2, H1-5, BAALC, MYDGF, ELAC2, SHD, TSPO, NCF4, CXCR4, CMTM6, IRF8, AIF1, XRCC6, ORAI3, DTD1, RPL34, RPS2, GNA15, H1-0, MCM2, DCTPP1, FADS2, CMPK2, JUP, GNAS, FBLN1, CAPN1, IMP4, SLC39A1, LCK, SLA2, HBA2, STOM, MORF4L1, MACROH2A1, PSMB5, GTSE1, TESC, EPHX2, ATP5F1E, UBE2M, ACTB, RSL1D1, COPB2, MYADM, RCC1L, H2AX, GALE, SLC39A8, GKAP1, SIVA1, CD82, HNRNPM, STRA6, UBE2C, HHEX, ATP6V0E1, ID1, HMGN1, TUFM, CALN1, RPS17, FUCA2, BZW1, ALDOA, CANX, COX17, RRP36, ILF2, ZNF280D, HSPA1A, CPNE1, RNF135, DDX24, CD69, SPI1, BZW2, NEK6, PDE4DIP, RTN4, ECI2, IRF5, UBE2T, ATP6AP2, RILPL2, DCAF13, AIG1, MTRFR, PDE6G, SLC5A6, COMT, GPR183, TNFSF10, ZYX, MDH2, GSTP1, MRPS2, MT1X, TMEM273, CYYR1, CAP1, RPL29, LAT, RPL24, HMGB2, ECHS1, DDAH2, ABRACL, CCDC85B, CD47

Column: Table_3.XLSX-DEGs_of_gestational_stages-Unnamed_0; Table_3.XLSX-DEGs_of_gestational_stages-gene_short_name
Caption: gene modules that were dynamically altered along with pseudotime were identified (Figure 4B and **Supplementary Table 3**)  Click here for additional data file
Genes (535): CD52, MAT2A, BIN1, TMEM163, SRSF6, ZFP36L2, SRM, BUB1, ADGRG1, BTG2, CD69, ANP32E, TASP1, NDUFB1, CALM3, JUNB, MTA3, FYB1, MFAP4, HNRNPU, SNRPF, UBE2C, SAT1, HDAC2, LBR, CD1B, ERN1, NREP, BTG1, H2AC8, CDKN2A, APOBEC3G, GIMAP4, SPAG5, CD248, HSPA1A, PITPNM2, UBE2E1, GADD45A, XBP1, DUSP10, MYL12A, ARHGAP22, EPSTI1, MAD2L1, MTF2, FAM110A, ORAI3, RPL6, UBE2S, CPNE7, BAALC, NCAPG2, HJURP, CCND2, MGST2, ID3, H3-3B, HNRNPA3, H3-3A, SELENOW, IFI27L2, RPL22, MRPL20, RPLP2, DNMT1, ACTG1, GPR183, CBX6, HSP90AA1, FTL, POLR2L, NPPC, H2BC26, TFDP2, RRM2, CNPY3, RPS19, IL7R, TES, SERBP1, SNRPG, GBE1, UBE2F, MBP, PTPN2, TSPAN7, CCT4, UHRF1, TCF7, PNRC2, SLC3A2, IFRD1, CLK1, GSTP1, MGST1, GGT1, RGS10, H2AZ1, RPL34, PTDSS1, TRIM56, WDR1, CCT5, NABP1, H2BC21, RACGAP1, CDK2AP1, NUSAP1, NCF4, IL4, KPNA2, IL32, PCGF5, KIF20B, CD53, EIF4A2, HBA1, PSAP, ARL4C, C1QBP, TSC22D1, RPL22L1, CTSC, E2F2, MRPL51, SLC7A3, CD1E, FASN, BIK, FOS, RPS29, CNN2, CNN3, UBC, HSPA9, ZBTB16, LYAR, MTHFD1, RPS12, NCAPG, PLEKHO1, GIMAP6, MCM3, RPL37A, SLA, FUS, BIRC5, FDFT1, ZFAND2A, COTL1, ARL6IP1, JUN, TNRC6C, EIF2S2, HSH2D, PRSS57, MIF, RGPD3, SRRM1, ATP5MK, ARHGAP11B, SPINT2, MACROH2A1, SIVA1, STMN1, CHI3L2, THEMIS, ANKRD11, TNRC6B, PIP4K2A, TOMM5, LPAR6, H1-10, TRIM28, HSPD1, DCK, SAMD1, H4C3, LEF1, CENPA, BCL2L11, CCNL1, RBM38, ZWINT, DNAJB6, CALM2, RPS17, DEPP1, RPS3A, CANX, CORO1A, HSPE1, EIF3B, RPS21, TACC3, SYT1, ITGB1, IGFBP2, SFPQ, SVIP, CDC42, ID1, GRPEL1, MLLT11, CMPK2, HMGN5, RCAN1, NINJ2, MCM2, HBA2, RPL31, GADD45B, DTX1, TRA2B, SOCS2, CDC20, HSPA5, ZFP36, SASH3, LUC7L3, DEFA6, VAMP2, ZNF423, LGALS1, ARMH1, UBALD2, CD164, MSH2, DLGAP5, PPP1R15A, COX5A, S1PR3, P4HB, DNAJB9, TCP1, SON, PCDH9, RPL26, PSMG4, BUB3, FHIT, LSM3, MCM7, TUBB, CHRNA3, IRF1, FANCI, EIF3J, HSP90B1, SLIT1, GIMAP7, HCST, RPL37, EBNA1BP2, SLC1A5, CAT, DEPDC1B, LUZP2, PCBP3, DNAJA1, FAM107B, CCNB1, EVI2A, PDIA3, PHGDH, RPL39, PRC1, GLIPR1, HOXA9, SGO2, HEXIM1, CST3, C12orf57, IDI1, CD244, CD7, FXYD2, NCOR2, CCT2, SERPINB6, FSCN1, EPCAM, EIF4B, PDIA6, HSP90AB1, PGK1, RPS28, IER5, PSAT1, H2AC25, RPL5, KCNK1, VMP1, INTS7, ARHGEF10, RPS24, LAPTM4B, AAK1, GPR160, CYB5D2, NUCB2, H2BC11, CHCHD10, PA2G4, IFITM2, CD47, AK4, STAG3, H1-5, LCP1, MBOAT7, PPA1, TAF7, DNAJB1, GIMAP1, CDV3, HSPH1, CAMK1D, IFI16, HMGN3, CD81, EIF5A, IGFBP7, ACTB, RPL17, ISYNA1, RRM1, TRAT1, NOP58, TSR1, EVA1A, TMEM109, HLA-C, SH2D2A, ENO1, PCLAF, FOXM1, ATAD2, IFITM1, ARPC5, PDIA4, UGP2, DUSP1, CAPG, MRPL12, TENT5A, TMSB4X, NUDT8, H2AJ, RFC1, SMPD3, TRAP1, IFNGR1, CIP2A, CRIP1, TIMP3, GIGYF1, HERPUD1, TFEC, RHOH, AIF1, DDIT4, RAC2, HMGN2, BAX, TPT1, RPL36A, ODC1, CD8A, ATP5F1E, NDFIP2, HNRNPF, RBIS, PPP1CB, COX7B, CD1A, TBCD, MAGED2, CDCA8, PTTG1, MYC, DDIT3, NHP2, NOSIP, NEK2, MARCKSL1, H2BC15, RNASEH2B, KIF20A, H2AC6, DDX21, RAD21, TAGAP, DLEU7, RGS1, RGS2, PRKCH, HSPA1B, BTK, ATP5ME, SH3TC1, KIF2C, EVL, SELL, SERPINH1, CITED2, CIB2, RPL36AL, TXN, GLUL, ATP1A1, LDHA, ADTRP, DDC, SH3BP5, APOBEC3C, BEX2, B2M, CLSPN, RPL21, APOLD1, EIF4G2, HMGB2, NDUFAF8, PIM1, RPL23, CKS1B, HSPB1, RPL27, CCNB2, HSPA6, SPNS3, CCNI2, MTHFD2, CDC45, CLEC4A, CDCA7, UBB, BAG3, NPM1, PDCD5, RHNO1, CD2, PARP1, CDK1, CCT6A, JCHAIN, WEE1, PAICS, ELF1, SIT1, SLIRP, DNAJA4, GNAI1, ZFP36L1, CDCA3, TRAM1, FBLN2, MSMO1, TAF1D, HSPA8, LTB, QPRT, ADAMTS6, RPL28, PLK1, H3C10, PKM, DDX5, MZB1, CDKN1B, FABP5, LMNB1, SOX4, MARCKS, TPM4, ITM2A, RPS27, MCM5, PLAC8, SACK1D, GNAL, PRDX2, SRI, CD99, CDK2, KIF22, CTHRC1, UQCRB, ARRDC3, EPHB6, SET, CENPV, EBPL, MID1IP1, RHOB, PTP4A2, TMSB10, HPF1, SLC25A3, FRMPD2, IER2, RPL38, CAPZA1, ANXA5, PMAIP1, SAP30, NME4, ID2, SMC4, TUBA1B, EVA1B, DPP4, SPC24, HLA-A, SSR2, GSTM3, STRA6, PRELID1, ABHD12B, TNFRSF18, NSA2, MCM6, ACO1, ANKRD36C, RPS23, NKG7, EIF5B, RHOU, SLC29A1, RPL23A, TXNIP, HNRNPDL, CTSG

Column: Table_2.XLSX-Conserved_DEGs_of_thymocytes-gene
Caption: Click here for additional data file
Genes (634): ACAP1, NUF2, PCGF5, NOLC1, NUCLEOLIN, CD38, PCLAF, SLA, CCR7, HSPB1, IFI6, IGLL1, TUBG1, TMSB4X, C12orf75, CIB2, GZMM, FHL3, CENPU, MEA1, YWHAH, SKA2, TYROBP, UCP2, FASLG, RPL14, TCF7, SRSF3, CCT5, MTRFR, JPT1, TPST2, KIF22, RHOC, ATP5F1B, CD160, GZMB, HSP90AA1, HLA-A, PCBP2, PTTG1, LAPTM5, CFL1, UBE2S, RAG2, CALR, MPP1, NME4, TP53INP1, CDK1, B2M, MZT2B, ALKBH7, GTSE1, LETM1, CNN2, MYBL2, SAC3D1, LSM7, RMI2, EBP, CD3G, SPTSSB, XCL1, GALNT2, PTP4A2, PPP1R14B, ITM2B, WIPF1, LIG1, PRF1, ATP6V1G1, EVI2A, NSD2, LSM3, SRP9, PSMD14, MELK, VRK1, HSPE1, RSRP1, PNRC1, TPM3, CDT1, LGALS1, TAX1BP3, CLEC2D, BANF1, HJURP, PTMA, CHI3L2, SIT1, TFDP1, SHMT1, TOP2A, SNRPF, SOX4, USP1, COX5A, VDAC1, IL7R, FEN1, LAPTM4B, H4C3, FTL, RACGAP1, ATP5MC1, GPR65, TCF19, DOK2, DSCC1, PRC1, ANP32E, RAG1, IGFBP7, S100A10, TNFRSF1B, HSPA8, SLC16A3, GIMAP4, HIVEP3, HMGB2, TAGAP, CENPW, LY6E, RRM1, SYP, CYBA, SOCS2, IDH2, CORO1A, SPC25, FABP5, FHIT, DENND2D, HADH, ANP32B, CDK2, DPP4, HMGA1, MCM3, IFITM3, TXNIP, GSTP1, CYCS, EXD3, MRPL23, PGK1, MTSS1, EMP3, GCSAM, EPHX2, YPEL5, CD96, EZR, GYPC, HNRNPF, HMGB1, UBE2C, PSME2, MSN, ERH, CDC42, IFITM1, SFRP5, OIP5, PA2G4, STK4, SELL, FTH1, GZMK, CENPH, NOP56, PBK, SAMD3, IL2RB, RPL23, HOPX, CDCA8, CRIP1, NME1, PLAC8, PHB1, KLRD1, TGFB1, RNASEH2A, AURKB, MPST, EEF1B2, KIF15, APOBEC3G, DLGAP5, CKAP2L, STK17B, HNRNPA2B1, SNRPB, NAPA, KIF2C, ITPR2, VOPP1, DYNC2I2, VIM, MCM10, RHEB, CTSC, MAP1A, CCL3, UBE2T, RAD54L, C1orf21, CST7, PAICS, PRSS57, MSI2, PPA1, TYMS, CD7, MCTP2, PEBP1, CD99, PYHIN1, EIF4A3, ETV5, HLA-C, AEBP1, GNAS, SNRPG, ELOVL4, TPM4, ATAD2, RHNO1, EIF4EBP1, SMPD3, CKS1B, OXNAD1, SLC29A1, BZW2, MAP1LC3B, TMSB10, CKS2, GADD45GIP1, SMC3, COTL1, PFN1, ZWINT, SAE1, HDGF, SARAF, BTG2, HLA-E, RPL39L, TSC22D1, PXMP2, CD3E, PTPN2, CALM2, MZT2A, CD8B, AHCY, MME, LBR, LCK, CEBPD, CD40LG, RAD51, EZH2, ANAPC11, NOP53, SOCS3, CLDND1, H1-2, MAGED2, ACTN4, H2AZ2, COMMD6, CISH, HMGN2, MIF, ARPC1B, MYO1F, UHRF1, IFT25, SELENOH, EIF1, IQGAP2, DCTPP1, BUB3, FAM111A, MTF2, STOM, APBB1IP, ACOT7, H1-10, ENO1, HMGN3, MAD2L1, LDB2, SGO1, UQCRQ, CD52, MCM7, DLEU7, NEGR1, SH3BGRL3, DBI, SEC31B, TMEM106C, CHEK1, DAZAP1, PSAP, SKA3, H2BC5, GPX4, LYST, HES4, ACTB, NDFIP2, FOXM1, HLA-B, CLEC2B, KLF2, SCN3A, CD1C, YBX1, GNA15, PLIN3, PTPN6, CMSS1, GMNN, WASHC3, PTCRA, CTSW, CHAF1A, CENPA, CD27, TFDP2, STMN1, NUDT1, PHGDH, IFITM2, SLC2A3, PRMT1, MFAP4, KIFC1, RNASEH2C, PKMYT1, HSPD1, COX8A, RAN, CALHM6, SIRPG, NCAPG, FOSL2, KLRB1, GINS2, SNRPE, RNASEH2B, HMGB3, GZMA, LEF1, PPIA, C1QTNF4, CD8A, IL27RA, MCM5, BTG1, RFC5, H2BC21, CD4, LDHA, CALM1, RORA, DDX39A, LST1, NUCKS1, TOX2, RAD51AP1, NCOR2, FBL, H2AX, GLIPR2, LITAF, SERBP1, EPSTI1, GAPDH, DEFA6, DTYMK, PCNA, PSMC3, SRM, HMMR, PLK1, PPIF, PRDX2, NPM3, FBXO5, DHFR, HINT1, CD320, TPI1, DEK, MICOS10, ANXA6, RPA3, P2RX5, SMC2, MT2A, DDX21, ASPM, BCL2L1, NASP, MATK, ESCO2, CDC20, GRAP2, VPS29, CALM3, UQCRB, GGCT, KPNA2, PREX1, NDC80, ASF1B, BIRC5, HNRNPR, LSP1, CCDC34, TXN, ABHD17A, ADA, ARPP21, HELLS, NUSAP1, CD1B, CCNB1, CENPN, ACYP1, TMPO, CAPG, H2AC6, REEP5, ACAT2, CCL4L2, TUBB, RGS1, STK17A, SSRP1, CDCA4, MZT1, YWHAQ, ORAI3, IL18RAP, NUTF2, DNMT1, TIMM8B, E2F2, KIF11, ST3GAL5, GPANK1, CARHSP1, SRSF7, CD1E, RDH10, LTB, UGP2, ESD, ID3, RGPD3, SNRPD1, NTPCR, GIMAP1, CBFB, BOLA3, FCGR3A, HPGD, CD44, TUBB4B, H2AZ1, PNISR, LRR1, TUBA1B, CDCA7, PDE4D, MYC, SRSF10, KIF20B, MRPL57, MACROH2A1, ARPC2, SMC4, ENPP1, ZYX, LYL1, CCNB2, MRPL11, CMC1, RFC4, CLIC3, YBX3, EOMES, CDCA3, ALDOA, SMIM24, DNAJC9, SH3TC1, MKI67, CD63, ALYREF, AURKA, PSIP1, CENPF, UBE2E2, SUSD3, CD53, POLR2L, H1-0, CMPK2, HNRNPD, NKG7, MZB1, FXYD5, RANBP1, STAT4, GCHFR, DKC1, SVIP, HPRT1, CLSPN, AQP3, UQCC2, NCAPG2, ITM2A, RUNX3, TACC3, SLBP, MRPL12, CENPK, GLIPR1, LSM5, CCL5, FCER1G, HNRNPDL, TEX30, ARHGAP11A, PSMB9, RAD51C, NPM1, SMS, H3-3A, MRPL51, GSPT1, EIF5A, RAB27A, RASSF6, CDKN3, RRM2, ZFP36L1, TSC22D3, CD74, IL32, HCST, KNSTRN, SRGN, CDK4, ISG20, CYTIP, CCL4, NHP2, LIMD2, MXD3, NCR3, HNRNPH3, ARL6IP6, CLEC11A, DUT, HNRNPA3, NINL, CHRNA3, SLIRP, MYL6, NCAPH, RAD21, TUBA1C, CBX5, VIPR2, TK1, ATIC, JCHAIN, PGAM1, SNRPD3, CD3D, CASP1, EIF3E, CDC45, ANXA1, EVL, HSP90AB1, CENPV, GIMAP7, FGR, TPX2, IMPDH2, RPL35, CD69, IGFBP2, PLEK, SRSF2, RUFY3, HNRNPAB, MAD2L2, KLRC1, ORC6, CENPM, MTHFD2, C1QBP, MAL, LY9, XCL2, ATP5MC3, LSM4, HP1BP3, HMGN1, PKM, POP7, SIVA1, FANCI, CDCA5, GGH, SMC1A, YPEL3, CCNA2, LMNB1, NAT14, MAF
